Paper: PMC5538124
Gene lists read by software from the paper's tables and supplementary files (Rummagene). Names were converted to human gene symbols, whatever the organism studied; row order is not kept.

Column: tp2017144x6.docx-0-Entrez_Gene_Symbol
Caption: Click here for additional data file
Genes (201): GAPDH, HCN1, IL1RAPL1, NTRK2, ST8SIA4, GRIN2B, FUT9, ANKRD11, CFL1, NRXN1, CSRP1, ANXA1, PARD3, DISC1, SV2B, SHANK2, GUSB, TRPC6, SLC9A6, PRKCA, NTNG1, POGZ, MET, UBE3A, CDON, PKP4, GABRB3, SLC25A27, NEUROD2, PHOX2A, GRM7, CYP19A1, FOXP2, MAP2, FGFR2, PANX2, AVPR1A, UPF3B, SIX3, MED13L, MYT1L, KALRN, MDGA1, ANK2, TBR1, PCDH10, AUTS2, PCDH19, ZHX2, SOCS2, HEPACAM, DOK5, CHRNA7, EFNB3, TSC1, CUL3, ADAM10, CTNNA2, APH1A, EHMT1, MBD5, MGAT1, AHI1, LRPPRC, CHRNA2, ZEB2, SHANK1, NES, CNTN4, MDGA2, DCX, VLDLR, SLC6A9, CACNA2D3, PLXNA4, RBFOX1, ARX, CDKL5, SHANK3, SLC25A12, TRIP12, GRIK2, PTEN, GRM5, KMT5B, ITGB3, HPRT1, NSD1, DKK1, PLPP3, ITPR1, ACTB, FAT1, KATNAL2, NEFL, GABBR2, SLC6A3, ASH1L, MAGEL2, NIPBL, GFAP, DSCAM, ZBTB20, PPIA, CDH9, SLC6A4, ALDH5A1, GPHN, CHRNA4, MTX2, SEMA6A, FOXP1, FYN, VPS13B, BCL6, PTCHD1, NF1, CTNNB1, TSPAN7, NECTIN1, SEMA4D, CTNND2, CACNA1C, RTN4R, SLC25A14, SYNE1, DNAJC19, PTK2, GABRA5, RAI1, ADSL, CNTNAP2, B2M, KCNJ10, CDC42EP4, CUX2, BCL9, GRM2, OXTR, RANBP17, DEAF1, LAMB1, MECP2, TRNP1, SYP, CHD2, ADAM17, MAPT, KDM5B, CDH4, DNER, ADGRG1, CACNA1H, DOCK8, SYNGAP1, CNTN2, CNTN5, CACNA1G, WNT2, KMT2C, SLC25A24, OPHN1, TOMM20, CACNB2, HSD17B10, DYRK1A, TSC2, NCK2, DMD, CACNA1D, NRXN3, GABBR1, ARID1B, BCL11A, DMPK, FMR1, NRP2, MEIS2, TENM4, GRIK5, NLGN4X, FZD9, CHD7, SCN1A, PAX6, NLGN3, RELN, GRIP1, SETD5, EN2, BDNF, DHCR7, CHD8, HOXA1, HCN2, HDAC4, ASXL3, KMT2A, FER, SCN2A, PANX1
